Paper: PMC10212685
Source: Rummagene, which extracts columns of genes from supplementary tables. Genes are given as human symbols even where the study used another organism, and not in the table's order.

Column: IJCLP2023-8893670.nxml--Gene
Caption: OSGEP by differential genes screening, univariate and multivariate COX regression analyses, and LASSON regression (**Table 2**)  Independent prognostic genes and corresponding coefficientsAK2BTKDMDDSG2EIF2AK3PIK3CGPRKCDRFXAPANLNMYO1EOSGEP
Genes (11): AK2 DMD EIF2AK3 PRKCD BTK OSGEP ANLN RFXAP PIK3CG MYO1E DSG2
